Paper: PMC7951976 (part 1 of 2)
Source: Rummagene, which extracts columns of genes from supplementary tables. Genes are given as human symbols even where the study used another organism, and not in the table's order.

Column: pcbi.1008778.s002.xlsx-h85_EU_Summary-gene
Caption: cells with human cells (85% hES cells vs 15% mEpiS cells; H85 = M15) (**S2 Data**)  Summaries of expression characteristics for genes classified as exhibiting differential timing or expression in H85.(XLSX)  Click here for additional data file
Genes (899): TSPYL1, SNPH, TMEM145, ZNF669, CADM3, OLFM2, SKP1, RTL1, KCNIP1, ELAVL4, NRG3, SCAI, PPP3CB, CAMK2G, PPP1R13B, MTX2, TMEM200A, GABRB2, SUCLA2, ATF2, TAFA1, TPH2, GOT1, SHLD1, SLC10A4, ZDHHC14, CHRNA7, HTR7, VIPR2, SLC22A17, USP27X, EPHA5, SSTR1, PDE4DIP, AKR1C2, SEZ6, KCNN3, DLGAP2, CAMK2B, TRIM36, PRKAB2, KCNJ9, CCSER1, ZNF697, U2AF1L4, MICAL3, FAM241B, MAP3K9, ERC1, RAB6B, RGS3, CADPS, SUSD4, CLIP3, ZNF18, MRFAP1L1, CRMP1, CD302, ATP2B2, ASTN1, OCIAD1, UNCX, RETREG1, TMEM42, EIF4A2, FAM149B1, TRPV1, LOX, CELSR3, IGLON5, PRKAR1B, BTBD8, ANAPC10, ANKRD42, CDK5R1, PPP3R1, METTL2B, DCX, POU2F2, PRKACB, RAB27B, TMEM18, SLC9A6, GPM6A, LRRC75A, DOCK4, NAPG, FRAT1, SCG2, CERS1, AMN1, GPR37, RGS11, KLHL32, PCDH10, CDC42, SLC1A2, PDZRN4, GNPTAB, BORCS5, SASH1, SLITRK6, ATP6V1A, REPS2, FTH1, TOMM70, YPEL4, TENT5A, DLG2, MASP1, STMN1, USP31, NLGN3, ACOT8, GOLGA8B, SPMIP4, CHODL, GATA2, TTYH2, METRNL, MSANTD1, CNTNAP4, CISD1, KCNAB2, RTN3, SYT9, PPP1R16B, H2BC21, CELF3, CTXN2, DNER, ITGB8, RUNDC3A, ZNF75D, C6orf62, FTO, ACYP1, CLCN4, DISP3, MISO1, LRRN3, PSRC1, SLC2A11, NMNAT2, SOWAHA, SGMS1, ZNF433, NAPB, FRS3, CACNB4, BAZ2B, ZNF671, ZNF883, LRRC40, CACNA2D3, POU3F4, MAPK8IP1, CPEB3, RAMP2, GMIP, KLHL25, EEIG2, PGK1, MFSD6, STMN4, RTN2, PELI1, RIBC1, NRXN3, IRX1, FAM171A2, DOC2A, PHOX2B, GNAI1, KLHL35, LACC1, MOXD1, LMO4, TYW5, FERD3L, ZNF329, PPP1R2, DTX1, XIAP, EZH1, LSM14B, DSTYK, RDH11, SYT11, DCLK1, FAM20C, GFRA2, SYNDIG1L, CPE, SLC37A1, BNIP3, KCNF1, NEFM, CRTC1, MAP3K10, SYP, SHD, PAK3, LBH, LPGAT1, EPHB6, SYT16, CYRIB, YPEL1, BICRAL, GEMIN8, SGSM1, SSH2, ABCA5, STUM, ZNF441, VWC2, ENKUR, MIA3, TLE6, LY6H, GFPT1, KCNN1, MORF4L2, NAA30, DPF3, SCN2A, NKX2-2, HDGFL3, AKR1C1, DRAM1, ARMC3, PHTF2, SOCS5, SPAG17, FANCF, CAMK2N2, PARM1, ALDOC, CRY2, GRIA2, GPBP1, STARD10, PCDH9, PCDH20, KIF21B, ACTL6B, MCMDC2, SEC11C, ADGRL4, SST, LHX1, PXK, INA, USP4, STXBP5L, KCNAB1, KRT222, NEUROG2, PPFIA3, CEND1, RASA4, SYN1, APBA2, FNBP1L, SNX22, INPP4A, SS18L1, SPON1, GPR137C, GRIA3, GM2A, LNP1, PLPPR1, WDR91, PNMA8A, TAGLN2, BRINP3, UNC13A, LARP1B, NT5C3A, GRAMD1A, GRIA4, ATP6AP2, ZCCHC17, PDS5B, GPR155, TRPC1, MXRA5, GRID1, GOLGA5, EXD2, ABHD5, DUS4L, PHF21B, SCN3A, FAXC, PARP6, ENO4, GREM1, UNC5C, HS3ST4, RFPL2, FGD3, FAM181B, C18orf32, CDK5R2, NDUFA5, RTN1, PNPLA8, LHX9, ZNF25, SLC35E1, TRIM37, ABCG4, LDLRAD4, THRA, PPFIA4, PTK2B, SLITRK3, FUT9, AP4S1, SATB1, NEDD4L, CHRNA3, THSD7B, PRRT4, SESTD1, PFDN5, DLX1, SCN9A, PTPRR, ZBED5, GLT1D1, CSRNP3, DZIP3, ETFB, KCND2, SPIN1, RAB39B, PDE4C, ARL2BP, INHBB, MTMR9, GGT7, MTHFR, NSMF, GNG4, NKX6-1, NSG2, PLPPR4, CACNG8, NFU1, NADK2, MPPED2, TCEAL5, PEX16, CCDC28B, CYP51A1, NF2, TRAPPC13, TLE5, ZFAND2A, CHPT1, P2RX3, ANK2, VDAC3, TNPO2, ACSL4, CDH22, FAM234B, TXNDC16, CLASP2, TFPI2, SLC8A2, CISD2, BEX2, CTNNA2, NPTX2, RIMS2, SLC22A15, CNTN1, SHF, MITF, RGS17, KCNK3, GSTA4, KLC1, CCDC39, SLC35E2B, PHACTR1, TOX, PDK1, PPP1R1A, TMEM74B, GOLGA7B, NAP1L5, DLX2, B4GALNT1, SORCS3, CDKN1A, FBXO45, EBF1, TSPAN13, STARD4, PACRG, SPIN3, LIN7B, TRNP1, NSG1, PRRT2, RIMKLA, USF1, ARHGDIG, ANKRD12, THTPA, SLC1A6, GNG3, ZNF365, JAG2, RFPL1, LAMA4, SH3GL3, CABYR, TM2D3, ZC2HC1A, SLC9A9, SLC35A3, ETNK2, DGKI, CDKL5, LIN7C, LMO2, FEZ1, ARL6, GALNT13, SCAND3, DPF1, LGI2, FUT2, ADCYAP1, EDNRB, C11orf96, TCEAL4, NUDT12, THSD7A, TEX2, ZCCHC12, MMP17, TMEM121B, DYNC1I1, MCF2L, CBLN2, ASGR1, PHYH, RPE65, PRKAR2B, SCRT1, ASPHD1, SPHKAP, DLG4, CNOT8, DNM1, FGF7, ZKSCAN7, CPNE5, THSD4, GRIN2B, PTPRO, ZDHHC11, MTUS2, NSF, FAM162A, TBC1D22B, PRLHR, SSTR2, ZNF536, RPS6KA5, PRKCB, PCP4L1, CAMTA1, CACFD1, NIM1K, TOMM40L, GPD1L, NANOS1, ERBB4, SRC, LRRN2, LPIN2, JPT1, UBE2D1, RGS7BP, TMEM59L, HCN3, MORN5, EIF4E3, CRBN, DACH2, GRIK4, DHFR2, NPM2, DLX5, ATP1A3, GPRASP1, FAM131B, FCHO1, ATP13A2, ANKH, SLITRK1, RAB11FIP2, POU6F1, IFI44L, AMIGO2, SYT4, DKK3, CTC1, ACTR6, PRPF40B, NYAP1, MTM1, SNAP91, CLUL1, SLC8A3, HPSE2, GPR85, INSYN2A, PTPDC1, HYCC2, ZCCHC18, GABRA2, SLC25A27, DEAF1, ADAMTS10, FRA10AC1, NAT16, PRPSAP2, IFI16, ZNF836, PALM2AKAP2, DTD1, RABGEF1, SCN7A, H4C15, TMEM267, DIO3, TMEM192, RGS6, BTN3A1, KLC4, NCAM1, ESRRG, ADRA2A, CREG2, VXN, CELF4, ARIH1, APBB3, LGALSL, FCHSD2, TMEM196, PARP2, JAK1, PPP2CA, RPS6KL1, VSTM2L, PPP2R5B, DCK, LRRC55, FBRSL1, CHGB, DIRAS1, ZNF791, OAZ2, CREG1, NKX2-1, TBC1D24, CHRNA4, STX1A, ELAVL3, MYNN, FGF13, RBFOX2, NTNG2, EPCIP, RHOT1, ARL6IP1, SYNPR, MAPK8, HSPA4L, GPLD1, PCMT1, GPR179, LRRTM4, BSN, WNT5A, ATCAY, GDAP1L1, FLRT1, NELL1, SERP2, OTUB2, ZNF658, RIMS1, SCAMP1, VSX2, C5orf63, ENDOV, PORCN, SLIT1, CDK3, ARHGAP20, SQSTM1, MORF4L1, SARAF, FOXA2, ZNF627, LRRC17, CSAD, OTUD7A, TSPOAP1, FKBP1B, PCMTD1, GNG2, DACT3, SPIN4, GNB5, TCEAL2, ARMC1, FGF14, CACNB2, GTF2H5, ARPP21, KLHL13, ZNF23, ENHO, ATXN1, NBEA, DZIP1, PCLO, ATP8A2, TMEM35A, CALM3, LMTK3, KCNA5, BEND5, PCP4, MGAT4C, CACNA2D1, ZNF32, GK, GRHL1, CACNB1, PSD2, DLGAP1, CD200, RIT2, ZNF548, CHD3, DNAJC12, MAMLD1, TMEM87A, FABP7, ZBTB6, ATP6V0D1, PLXND1, SOX9, GAD2, ARHGAP26, ZNF491, MLF1, SLC5A7, TMEM63C, MMP24, C2orf72, FAM216A, KDM4C, AHCYL2, NR4A2, BMP7, APC2, DSCAM, TH, C8orf34, KIF3A, H4C14, RAB3D, CDH12, BLTP3B, SLC6A11, KSR2, ACSS1, CRB1, GRIK1, HMGCLL1, DLX6, TAL1, KLF11, ANKS1B, PODXL2, DIRAS2, TLCD3B, SRRM4, NRN1, STMN2, FBXO3, RHOC, ARHGEF9, AP3M2, CEP120, ING4, MFSD8, LRRC3B, TSPAN7, IRF9, ARMC8, ST8SIA4, MAB21L1, ANKRD44, CAMK4, BTF3L4, PEG10, MEAF6, FAM177A1, ATP1B2, PLPPR5, FAXDC2, NDRG4, KCNMB4, DCAF12L2, GDPD1, NPAS3, SLITRK2, KIAA0319, GPC2, NREP, TMEM198, MPP3, TRAPPC6B, ZNF354A, NALCN, DNM3, PDE1A, SCAMP5, MOCS2, PSMD10, LMX1B, LMNA, DRP2, SLC45A1, LETMD1, ENOX1, SEC61A2, TMTC2, DEDD, C1orf216, IL13RA2, HDAC5, GPRASP3, ASCL1, PLEKHB1, TP53RK, MATCAP1, ABHD17C, CLU, ADAP1, DTX3, POLB, TUBB1, ADGRB3, NDEL1, SEC14L2, LGI1, CACNB3, ABCA1, CLVS1, PNMA6A, RBM11, GALNTL6, PTPRE, SVOP, CD36, TACR1, YPEL3, SMARCA2, SULT4A1, OLFM1, DCUN1D2, GRIN2D, SREBF2, FSTL5, CACNG7, NUDT3, TOMM20, RAB3IP, GAREM1, MYOM2, CACNA1B, ST6GALNAC6, IFNAR2, GRM1, TRHDE, UCHL5, GABBR1, SPAST, RTN4RL1, ANKRA2, NCAN, RNF139, BEX5, TNFSF9, H2AC25, KBTBD11, ZNF652, NAV3, DIPK1A, PHACTR3, FXYD7, SLC6A4, EML5, TMEM158, ZNF737, NOL4, CTIF, MYT1, ASNSD1, TIGD7, C2orf80, RBM4, TBC1D32, ONECUT2, FIBIN, ARHGAP33, KCNH8, HPGD, ZSCAN2, GABRG2, KLHDC9, S100B, LRRTM3, DAW1, MFF, EFEMP2, FAM133A, RHOJ, VBP1, KIF3C, LPCAT2, PLPP3, PLOD2, PINK1, PTPRT, IRF2, BEX4, YWHAG, PJA1, STXBP1, NNAT, DUSP8, CFC1B, MICU3, ANKRD46, UNC79, NXPH4, OLIG2, PNPO, KCNA3, SYNGR1, CAVIN1, TRANK1, SYT5, DMD, MACO1, UBD, LRRC4C, EHD3, FBXO9, NPNT, ADAM22, PHLDA3, CPT1A, SRD5A1, VAMP2, RPS10-NUDT3, NALF1, NXPH1, BLCAP, C1QL3, SOX8, ANGPTL1, FGF11, GNG11, CCNH, BTG1, SERPINF2, PTBP2, SEZ6L2, KCTD13, DIPK2A

Column: pcbi.1008778.s002.xlsx-h85_EP_Summary-gene
Genes (961): DDX24, CSNK1E, MSRB3, ZNF337, BAG1, MEIS1, GHRH, KCNA5, FRAT1, BLOC1S1, AIP, OLFML2B, MCFD2, CDC42EP4, IQSEC3, RHOBTB1, UACA, PCDHB3, PPP1R2, PDIK1L, WDR91, HSPA1L, VPS26B, TCF12, TMEM127, SIRT6, COL12A1, CNPPD1, VEZF1, RHOB, ADAMTS12, RAB18, IFIT5, MBNL2, TPPP3, LIPG, TTLL1, RHBDF1, PLEKHA7, SDC1, KLF13, ACAP3, PLEKHG3, HPSE2, ELF4, PLIN3, EFNA3, NAXD, BCL2L2, RNF150, HP1BP3, NKAIN4, MTUS1, CP, CCN2, PLEKHH3, MYO1C, GLI3, DAB2, NKX2-1, ITGA4, CNTN6, C11orf68, LRIG3, NEK6, COG4, MTMR10, THBS1, IGBP1, FANCF, CXXC4, NKX6-2, FEZ1, TRAFD1, EID2B, HBEGF, NES, NACAD, SMPD3, UNCX, PPP2R2D, RGMB, ACTC1, FLOT1, TSHZ3, GRB10, ZNF2, EBF2, ATP6V1G1, CPQ, NCKAP5, EMP3, NIN, ZNF133, ANXA1, SAYSD1, ARHGAP10, PSMF1, MAN1A1, WDR83OS, GSX2, APBA2, TRMT9B, DLC1, CAVIN1, TAB2, ZNF688, CDC42SE1, KIAA1217, SIK2, RAB11FIP3, CDC25B, ASB8, BAG3, PMP2, PTOV1, SERTAD2, FKBP9, RAB32, HID1, H6PD, ITGA7, USP30, MGAT5B, LGR5, RNASEK, ERGIC3, COMMD3-BMI1, KAT8, DYNC2LI1, TEX2, GATA2, SRCIN1, BDH2, MCHR1, PAK2, TAX1BP1, TAFA2, URGCP, COL6A1, SCAPER, EBF1, SAT1, TMEM196, RNF19B, APOLD1, ZBTB18, EPHA2, NTRK1, GLIS3, POLR3GL, RTN1, GATD1, TMEM59, MCRIP1, PCIF1, RHOBTB3, PPP1R3F, DENND2A, SLC35D2, PRR11, ADCY7, ZFHX3, APLP1, CAPN2, APH1B, ATP6AP1, HSPG2, C22orf39, CDK5, ELOVL6, CAV1, RASA3, AP1S1, OLFM2, RTL8C, BMERB1, PRPSAP2, MIMS2, WBP2, HLTF, SSBP4, ARL4D, CHRNB4, IGFBPL1, MCPH1, PTPRS, VXN, ZNF491, SEZ6L, PLD5, ACTR10, PIGH, DYNC1I2, GNG3, SIN3B, MAT2B, MAP3K20, MEGF6, SRGAP2, SERP2, ECSIT, BRF2, PHLDB1, IRAG1, ZNF610, ARHGAP36, SPRED2, RAB11B, CNOT8, RACGAP1, SHD, KLHDC8A, L3MBTL3, RAB5B, IFITM3, GADD45A, C8orf58, HCN4, METTL9, CALM2, WASHC1, FOXP1, TPM1, COA3, ARL8A, NNAT, TERF2, KHDRBS1, SDCBP, EXD3, ZSCAN18, FLYWCH2, GTF2B, STK39, CNGA3, USP20, GALNT2, SUGP2, FOXK1, HMGA2, SLC41A3, RUFY2, PAQR4, NSG1, RFLNB, ARMCX1, CRB1, ZNF160, RPP25, KCNJ8, WWC3, KCTD17, SETD7, PGPEP1, LYSMD4, ABHD16A, CYB5R5, HDX, KHNYN, ZFAND3, CAMK2A, RTF2, GABARAP, TMEM222, NHLH2, HTRA2, DTD2, DYNLT2B, PKN3, BBX, ITGB1BP1, PPP1R17, PM20D2, TMSB10, SAMD4A, ATP6V1F, SMIM8, SLC17A8, SCRT1, LPCAT2, OVCA2, RASSF1, EVI5L, UBASH3B, PELO, RILPL1, MID1, BCHE, ARID5B, DPF3, NPPB, EPHA3, PXMP2, RAB9B, FSTL5, PFKM, FADS1, INHBB, RNF2, FLNC, THEM4, TEK, NIPSNAP3B, RNF113A, NEDD9, EMILIN2, COMMD7, CEP55, IL11, UFL1, RAB4B, ADORA1, CC2D2A, POU6F2, KMT5A, ANKRD6, ANXA2, DNMBP, SRSF8, ZNF419, EXT1, ZSWIM3, FAM131B, FN3K, GOLGA7, ZKSCAN1, NEUROD4, PRDM8, SORBS2, SPARC, FABP5, CD99, OTUB2, B2M, TNFAIP3, NANOS1, LRRC1, CHKB, DLG4, TAGLN3, FAM107A, MRNIP, POLR2J3, RAB40B, SIRT3, ATP7A, AHNAK, YIPF3, SGCD, CEP112, DECR1, SDR39U1, ZNF428, DCTN3, SSR2, IL11RA, PAQR6, TTC28, B4GALT3, CARD19, B9D2, CLN8, ITGA1, EEFSEC, GABBR1, FHL1, SMAD3, PCDHB16, GNB2, MAGED1, IRX1, AKT1, PCDHB10, PARP4, FAM110A, ABCA2, SATB1, NUDT16L1, TTYH1, B3GALNT2, RNF5, AASDHPPT, THTPA, SAT2, MYT1L, ZBTB17, ZC3H12C, KREMEN1, TMEM63B, PODXL2, LMNA, HMCES, EID1, DDR1, PLEKHA2, DPYSL2, EEF1A2, KDM6B, KIRREL1, KCNQ2, BAIAP2, COL4A2, ITGAV, PIANP, GFRA1, ZNF185, SCGN, GAMT, FRMD4B, HES4, PKNOX1, ELF2, SDC2, ZNF669, CUEDC2, RHBDD2, TAOK3, AK5, LAMB2, CAPZA1, MARF1, MEIS3, B3GLCT, FAM219B, YIPF4, SLC12A4, AKR1C2, RBM24, FGF13, TMEM242, IFT43, ARL3, ZBTB22, TMTC2, MSL3, CAP2, TRPT1, GADD45G, SEC11C, RBKS, POU3F4, NEDD1, SH3BGRL, WDR45, SLC35E2B, MLLT11, IP6K1, DNAJB5, STX1B, FAM222A, NDUFC2, LGMN, SLC29A4, ATP6V0D1, PPP4R1, NDUFA5, SLFN12, P2RX3, ACTN1, FAM20C, CCN1, CDH6, ATG4D, SZRD1, CRADD, JAM3, ZNF627, RUSC2, RAB2B, CPE, ANTXR1, DIO3, OAF, LRAT, INTS14, ZNF71, PPP1R16A, GREM2, CRY1, CFAP300, CACNG3, CCDC92, KIF1A, PIK3C2B, TRIB2, PHF21B, PGBD5, IL10RB, SMAD6, UBE2E3, CD46, DNER, TPD52, CHMP1B, COA8, EOMES, H2AC25, PGF, RALGPS2, GDI1, NARF, ENPEP, HDAC6, CDKN1C, LRPAP1, CRCP, ORAI2, RAI14, CAMKV, CARMIL3, FBN2, MYO9B, TSPAN13, SVBP, PRADC1, NHLH1, TLNRD1, IFT27, TM7SF3, ANKRD1, IRAK4, SPPL3, C17orf100, DUSP8, ABCA1, TEAD3, ERAP1, VPS72, DUSP4, HOXB3, IFT80, SEZ6L2, CACNB3, HSD11B1L, MMP15, PHETA1, PRC1, DGKD, MDGA1, GADD45B, MXRA8, MMP2, ZNF671, REM2, INSM1, BSDC1, KLHL5, NFKB1, CCSER1, TET3, CIPC, TMEM198, RIMKLA, TUBB3, FAM241B, COA5, DDC, HES6, PPP1R15B, MFNG, KIAA0930, MTRES1, STMN3, MPPED2, NEUROG2, CTSB, JPH2, TMEFF2, SORBS3, CXCR4, ARHGEF40, MAPT, CCDC80, PRDX6, LRRC17, FLYWCH1, DHPS, NDNF, BAHCC1, TGFBR1, PARVA, KLF3, PDZD4, NPRL2, RHBDL3, SLC16A2, PHACTR1, ACTN4, ZNF358, SENP7, TXLNA, RING1, PCED1A, LRRC7, BEND7, WNT7B, ZBTB7C, SOX8, NYAP1, SPIN2B, TOR2A, FAT1, KLHL29, ERV3-1, TET2, SEC61A2, RAB3A, DCTN2, CMTM7, TOM1L2, ARVCF, COLGALT2, TOLLIP, ARL13B, GCK, SIM1, CRAT, NEXN, SRRM3, ILK, POU2F2, RUNDC3A, CLK3, IL13RA1, GAS7, VGLL4, KCTD13, IGDCC3, RALGAPA2, PEX5, GAP43, INAFM1, BKGD, SHC2, TMED5, TRAM2, LRRC27, GAA, MASP1, NEK7, ZMAT5, PDGFB, EFNB2, EPB41L4A, LRP5, ATF6B, CCND1, S1PR3, PNMA8A, SMDT1, NUMBL, PRDX5, CDKN1B, CNTFR, BRSK1, FERRY3, CADM4, ZNF285, FOSL2, RBMS2, PPP2R5B, POFUT1, RUSF1, ZMYND10, LMTK3, DNAL4, PHOX2B, ELF1, CLIC6, ARHGEF25, SNCAIP, MRAS, PISD, MITF, CELSR2, QKI, DNAJC4, TMEM18, CELF6, CYBC1, TEX9, DLX2, NGRN, SYT4, TPRG1L, TMTC1, FAM221A, USP11, CCDC60, TTC5, CELF5, LRP8, OSBPL3, RND3, ASCL1, KLC1, DIPK1B, KCNH2, UBXN4, TTC7A, FZD6, APBB1, HADHB, FRMD6, EBF4, RAI2, CRIM1, SLC25A14, SLC7A5, DUSP3, PCSK2, P4HA2, SCG5, RAI1, LAMTOR5, ASAP2, HDAC7, TNFRSF10B, DNALI1, KLHL24, ARHGEF17, WBP1, PHF19, MFAP5, TLE6, FZR1, SLC17A6, SCRT2, BHLHE22, USP43, ACAA2, EPHB2, LIMS2, RTL5, PLPPR3, DCC, FAM204A, TBCB, AMOT, DHX40, GDPD1, UBXN6, R3HCC1, NXN, CORO7, IQGAP3, PCGF5, SYP, CACNG7, VDAC3, DENND6B, CMTR2, LAMA4, DPYD, UBE2QL1, VMA12, TRAPPC14, AP1M1, SATB2, RASSF8, FAM89B, MARCKS, PCDHB9, GDE1, SHROOM3, RPAIN, LATS2, NISCH, RBM20, CYB5D2, SLC1A4, SPOCK1, ZBTB46, VPS37D, BTG2, PHF6, ARNT, IGF1R, SLC66A2, MAGED2, CALD1, SLC1A1, PLPPR2, DAPK3, CA8, DMTN, SYT13, NEUROD1, SSBP2, BSCL2, ERRFI1, TMX4, SYT3, GREM1, TLE5, LIX1, TUSC1, MAX, ITPRIPL2, ZHX2, MXD4, ZC4H2, MAZ, SCUBE1, VMA22, ARPIN-AP3S2, CRIP2, TMSB4X, IRF2BPL, PTPRN2, RARA, CLSTN3, TOX, RTL8A, CAMK2D, SV2A, PI4KB, NPM2, BCDIN3D, PLEKHA6, BAD, RXRB, P3H2, ACTL6B, PBK, TRAPPC9, CUL1, METRNL, NFKB2, ABCB4, TCIM, CDK16, ABHD3, SOX9, ATP1A3, CDK6, ADCY5, C15orf61, ALAD, PDLIM3, SOCS3, FBRSL1, POU6F1, STX10, UBXN11, ZC3H11A, BCR, ZNF117, PDE9A, PDE3B, ZNF362, TRAPPC3, POU4F1, LOXL2, UBE2L6, MRPL53, TPM4, CCDC112, PEX16, PRAF2, DCAF7, HS6ST1, HENMT1, ODF2, COL5A2, TMEM184A, RNF7, CBX4, SERPINE1, MVK, SLC16A14, MAPK8IP2, NMT2, RELA, MTFR1L, ZNF467, PITPNM1, IRS1, MAPRE3, MED19, ZNF184, C1orf198, P4HTM, MAP3K13, NDST4, TMED10, TSPAN14, CCDC28B, GPSM1, GLIPR1, ZNF446, PALM, SLC20A2, EDN1, ANGPTL1, ADGRA1, CD151, ZNF367, ZEB1, CAPG, CIBAR2, VBP1, GTSE1, TNFAIP2, PPP1R15A, P3H1, CAMSAP3, EBF3, HHAT, ABLIM3, FUNDC2, BEX4, CDO1, HDAC11, LHX9, PHACTR3, NAP1L5, CDH11, CLIP2, NEBL, ANKRD54, NAP1L3, PTBP2, EXTL2, ZNF319, AFF3, NKX2-2, CYB5R4, ANLN, DTD1, YOD1, DYNLRB1, ZNF345, NOTCH4, ERBIN, RBM22, BBS2, THAP3, VPS28, EGF, SYNPR, ATAD2, GATA3, TBC1D24, ITPRID2, NOTCH3, SALL1, ZFP1, CFAP206, STMN4, FZD9, LMCD1, ZBED8L, NKX6-1, TCEA2, NICN1, DNAH10, MLC1, ADGRG6, AGAP3

Column: pcbi.1008778.s002.xlsx-h85_DEUp_Summary-gene
Genes (77): DPP7, EPCAM, TNXB, COXFA4L2, CNTN2, TFF3, GAL, NTRK1, OTX1, POPDC1, SP5, L1TD1, KDR, OCEL1, DCDC1, EMX2, SKOR1, CORO7, TRH, LDB3, VAMP5, DLK1, HOXB5, TFAP2A, FAM131C, TENM4, MXD3, METRN, FLT1, MATK, CORIN, CHPF, NKX2-4, MAB21L1, ODAD1, DLK2, CARTPT, ZMYND10, TKTL1, ARC, SCGB1A1, RNF208, ACSF2, SELENOM, TBR1, NT5M, CDH1, RSPH9, SLC16A3, POU4F1, SPMIP6, WNT4, CIMIP2B, JOSD2, HPCA, GPRC5C, CCL5, PNOC, GPR83, FGF8, KIFC2, TNNI1, RSPO3, F12, PI16, EOMES, GRM4, POU5F1, DMRTA1, DGKK, WNT8B, CNMD, ALDH1A1, SAMD3, A1BG, KCNMB2, RHOU

Column: pcbi.1008778.s002.xlsx-h85_LU_Summary-gene
Genes (451): DUSP1, ASIC2, IL11, FLRT2, PTPRM, RAB11A, EMP1, TGFB3, CP, GABARAPL1, SPTBN4, SSPN, INPP5J, ISCA1, TUBB2A, KIAA0232, PVR, CNTN6, TRAK2, CIMAP3, CAPG, CRABP1, HLA-B, MARK3, HIVEP3, NCOA1, PRKAG2, CNN1, S1PR1, CHPF, LRP11, STXBP6, FAM181A, AQP4, RSPH1, CNTNAP3B, POU4F1, MAF, ANKRD45, SLC25A12, AKR1C3, FAM217B, VARS2, RGS2, SERPINE1, ABCB6, FBXL5, AP1G2, KLHL18, KCNMA1, SFXN3, DTD2, TMEM266, ZNF33B, SGCB, PHYHIP, AREL1, PRNP, CAB39, STX1B, NACC2, F5, PCDH8, STMN3, PKP4, KLHDC8A, PRRG1, GNAQ, MYH7, NCOA7, ADAMTS2, NKAIN4, ANXA1, OPCML, SRGAP1, CCN1, FRMD3, TNS1, SMTNL2, PMP22, SYNM, CHST2, SLC12A4, KIF5C, RIPOR2, ODAD1, CFAP43, BLOC1S2, AP5B1, ZBBX, EYA1, MFAP5, RAP2C, EIF4G2, CNR1, NCS1, ZMAT4, PGM2L1, CDC42EP1, BAG3, NXPH2, RAPGEF5, CD109, AFG1L, SULF1, RHOQ, CSGALNACT1, VPS13D, VSTM2A, TMEM127, BHLHE22, PTCHD1, ARHGEF7, GDNF, TMBIM4, ST7, CD47, ADAMTS1, PRDM8, C11orf87, CYGB, PDPK1, APOO, CCDC170, IFFO2, ELMOD1, DIRAS3, SNX25, KIAA0930, TAOK3, PANX1, ORC4, EPHA10, SEMA6D, PLEKHA4, AJAP1, MEF2D, FDPS, PCSK6, GNS, VAPA, FABP5, CSMD1, OSBPL3, ISLR2, LNX1, MAX, RNF19B, ZBTB7C, GALR1, ARRB1, SEC22C, HOXB5, SYT14, LYNX1, ARMCX6, PCDHGC4, TMEM268, HOXB4, TAPBP, DGKG, FBXO32, CCDC149, GOLM2, DNAJB4, PITPNM2, NEUROD1, SPTBN1, MYLK3, GPM6B, SRSF8, PI16, CPXM2, TRIM9, PDGFRA, RGS5, RB1CC1, EFEMP1, ADGRA1, ANXA6, ACSL1, CETN2, BHLHE41, CARTPT, PREX1, KIF1A, ZBTB43, VCAM1, SCP2, ARHGAP24, TAX1BP1, HCRTR2, PLCL1, ACOX1, P4HA2, KIF3B, SLC23A2, SHTN1, AKAP9, HSPA1L, JAZF1, SUCLG1, TMSB4X, SBDS, TCIM, WFDC1, NCOA4, ANTXR1, AK5, SLC22A5, TTC19, TRAPPC14, TRAPPC3, VPS53, PCDHGC3, PDGFRB, OGFRL1, AP2B1, HDAC7, ELN, GPER1, COL5A2, STS, B4GALT5, MANEA, KCTD2, ACTR10, SPTAN1, IFIT2, TNFAIP2, MMGT1, OLFML2A, MAPK8IP2, FUNDC1, MACIR, CDC42SE1, IER3IP1, BTRC, COL2A1, SHC3, GLB1L, NHERF2, CHRM2, CCDC136, VMA12, NACAD, FAM184A, SPRING1, HADHB, RYR2, FBXO41, CERCAM, EAF1, HAPSTR1, IRF2BPL, MPP2, XYLT1, RGS7, BRINP2, ZNF91, KITLG, EPC1, TAPT1, COL23A1, PPP3CC, ATP6V1H, PHF14, CRTAP, CNOT6L, EFHC2, NCR3LG1, ID4, CSMD3, ZNF33A, PDLIM3, RGS4, CAMSAP1, BDH2, CHL1, SLC25A4, TTC14, EMC7, MYORG, TUBB3, LRP5, CAV1, MAPK12, CDIN1, C4orf33, SELENOS, L3MBTL1, BTNL9, HBEGF, HES1, CAPRIN2, RNF113A, SAT1, FAS, ALDH1A1, MICA, DZANK1, EPDR1, CRLS1, BMAL1, PRR5L, PALMD, IL1RAPL2, CDH18, DNAH7, TKTL1, CFAP126, FNBP1, CD83, DYNC1LI2, TET3, CLDND1, BCAN, FOXP2, VPS26B, MLC1, ZNF783, LMTK2, CLXN, TRIM66, GABRA3, GPR83, SLC25A44, ACVR2A, DGKA, TMEM59, MROH1, HOXC4, MAT2B, TCEAL7, ZNF841, GCK, ABHD3, GRB2, RP2, CBX6, TANK, ARHGAP31, BCL2L2, GOLGA7, MEGF8, TEX9, NHLH2, ABLIM1, SIN3B, GLRA2, FAM81B, PANX2, ZBTB38, IFIT3, IL32, AK3, TRIM23, WRNIP1, PTER, ITGA3, PDE1C, CHMP1B, ADCY3, SPTB, DRD1, ABTB3, LACTB, HECTD2, FGFBP3, HEATR5B, BCL11B, EPHA3, LASP1, F3, AEBP1, COTL1, RANBP3L, SMIM13, HOMER1, GDAP1, MEGF11, DAZAP2, ZBTB47, SLFN12, ATP6V1E1, PAK1, PELO, ZCCHC14, OGDHL, FAM110B, COL8A1, HMOX2, FRMD5, FRMD4A, CDH6, LRP10, OSTM1, TMEM117, CFAP45, ADAMTS15, CACNA1D, SNCB, ARL8A, PTGFRN, TBR1, NXPE3, OSBP2, HES6, SEZ6L, C8orf58, ABCB4, CFAP52, COL11A1, ZNF10, COL5A3, GRIN3A, LAMP2, SNX3, FGFR3, AHNAK2, EHD2, RGS9, RTN4, DTHD1, RPAIN, PDE8B, GOLGA3, RCAN1, RASGEF1B, ELAVL2, MCUR1, TLL2, CFAP263, LRRTM1, VLDLR, TLE2, EGLN1, CNTN3, LAMB3, RAB31, TBC1D30, ZNF793, TMOD1, PPP2R2D, URGCP, LAMA2, USP43, BTG3, ALK, ADORA1, PRPH

Column: pcbi.1008778.s002.xlsx-h85_LP_Summary-gene
Genes (754): BTRC, POLE3, TMBIM6, HDAC9, SUGCT, DMAP1, TRIO, ZNF213, ZKSCAN7, NPC2, SNCA, PRR14, HOMER1, ACTG2, HIPK2, NCOA6, GRAMD1A, GGA1, RGS3, MNT, PMM1, WDR86, PTP4A1, BHLHE40, SHF, PKP4, GRIP2, FABP3, ANKRD13B, HACE1, PHLDA1, RAB3D, JUN, ANKH, CDH22, ERI2, ZBED11, GLOD4, RFPL2, MTSS1, ZBTB38, HPCAL1, MPP2, AP1G2, FMN2, PRMT8, DENND1A, PRKAA1, MOSMO, IFT46, ATXN7L3B, SS18L1, ARNT2, RNF14, ZHX1, PROSER3, MROH1, TCEAL1, EXD2, BTN2A1, LAMP2, LBR, USF1, INIP, ANKZF1, ERCC1, RIMS3, SCYL2, SULT4A1, HIGD1A, CACNA1I, KPNA3, NR2F1, PARP11, EPHB1, MMRN1, CUL9, MRPL40, SEC23A, SMIM7, CCDC34, RYK, ZNF251, ARMCX6, SPATA7, HS1BP3, TMED7, ALPK2, MAP6, DLX1, YPEL1, FYTTD1, DIRAS3, PSD, MFSD2A, CDK2, FLRT2, PAPPA, NSG2, OARD1, MTCH2, RIPOR1, RUNDC1, PLXNA1, TMEM266, PTPRD, PRKCZ, SPTAN1, GNAS, CAPN5, SMAD1, RIT1, MAPKBP1, GOLGA7B, TMSB15B, EIF4A2, ZNF490, STUM, ERBB4, CALCOCO2, TEKT2, VARS2, STARD3NL, MED8, AFAP1, ZNF704, GPX7, DBF4B, BCL7A, KCTD2, KCTD1, MLLT6, RNF41, TIMM17B, MACROH2A1, SEC24B, GRIK3, KATNAL2, NOL4L, MAN2A2, GALE, CACNA1G, PDLIM5, THSD4, MTX2, EMILIN3, ATXN10, RIMBP2, ADAM17, SNAPIN, UBD, TFDP2, RGS12, NPHP1, IFT52, HES5, SPAST, NIT1, JAZF1, SHANK2, RFK, GSDME, NFIA, KIF18A, TNRC18, GASK1B, C19orf12, OSBPL5, DLX6, PPP1R18, SPMIP4, MKRN1, PRKX, SPA17, CHST3, KCNN1, ASF1A, BOD1, GNG10, NHLRC2, CCDC167, KAT2B, PLIN2, NPTXR, BORCS8, ELL2, EIF5, DENND6A, PVR, UNC79, ULBP3, ITGA3, POLB, TULP4, OSBPL2, PLCE1, ZFR, TCAF1, RASSF2, GSTM3, KIAA1549L, PTPRH, GAB2, GEMIN8, BIN1, NUF2, SLAIN2, TSEN15, GPRIN1, VIPR2, TMEM123, STX7, APOOL, LGI4, ELMOD3, FBXO44, RNF141, SLC25A24, HIVEP3, MAP3K10, RASA4, KPNA1, ZNF410, RNF144A, NRARP, HACD1, DDAH2, PXYLP1, PPP2R3A, PEX6, OLFML2A, RGS9, TMEM106C, FXR2, ST3GAL1, GNG5, GGPS1, ZKSCAN2, ARRB1, MRFAP1L1, CFL2, SLC12A5, MYO16, GSTA4, PRRC2B, RAB1A, CRTC1, DNAJB1, TMEM74B, SYT11, LHFPL6, PLCD1, TECPR1, CREM, MTHFR, HECW1, MOB1A, CYFIP1, ELFN1, DNAAF11, COL5A3, CSAD, RNF24, ZNF737, SMPDL3A, TMEM145, PMVK, ARL8B, PLK2, CLK1, DTX3, RAB33A, B4GALT5, PLP1, DACH1, H4C14, ST7, KIF2C, SMURF2, YPEL4, C1RL, SERPINB8, GPSM2, SYT2, EEF1G, PKIG, TMEM169, ITGB8, IL17D, KIAA0513, TUBA1B, SDCCAG8, PTTG1IP, ADAMTS10, ZCCHC14, PORCN, TRAM1, TBC1D30, TNFRSF10D, SARM1, GRIK4, PRTFDC1, CHRNB2, SRC, OS9, DTNB, RPS6KA2, BRI3, DPY19L4, VEPH1, FBXO4, CGREF1, RNF185, CDKN2B, SCRN1, FZD4, MIB1, OPN3, HSPB1, PFDN1, KIFC3, VOPP1, FYN, PTP4A2, SLC18A3, RNF220, MOB3A, TMEM67, B4GALNT4, OSTM1, IFT38, DUSP16, GNPDA1, SOX6, MRPS14, VAMP7, ASPHD1, COG5, ZNF785, DUSP10, ANO8, NRM, GLDC, CAMSAP1, SOX4, VLDLR, FAAH, CACNA1C, YIPF5, ZCCHC18, SLC25A40, FSTL1, CENPV, MECOM, ADSS1, PUF60, FKBP7, PCDH8, GRIN2D, CPNE8, GOLGA1, HECTD4, AMFR, CHMP3, PRMT2, SPTBN4, ADAMTS16, GNAO1, BLOC1S5, MAMLD1, MBTPS1, CRACD, TP53RK, CTIF, KIF5B, CYTH2, CLEC18A, TSC22D1, IDH3G, ZNF697, GMIP, SPAG16, NCEH1, C14orf132, CRELD1, ST3GAL5, ITCH, TRAF3, AKAP8L, IAH1, ZNF112, TMEM86A, LASP1, TES, KLHDC9, NEIL3, SLC39A9, SPATS2, CRTC3, HSPA12A, TAL1, SPG21, ESRRG, RAB11FIP4, TSPYL4, KALRN, ZIC1, MRAP2, ELOVL2, WDR54, SETBP1, DCDC2, GPR173, TMEM132B, AK7, CEP170B, CKB, STX6, GLT8D1, SPOPL, DTNBP1, THBS3, MTUS2, PPP2R3C, SYT7, SNN, TMEM121B, NDE1, ACTR3, MBD2, SLCO5A1, UCHL1, BMP1, MLXIP, PTPN18, CSTPP1, THAP12, HCN3, IRF9, CHD3, MPP3, IRGQ, CIBAR1, SMARCD3, ZFTA, SHLD1, EXTL3, ST8SIA2, ST6GALNAC5, ITGAE, CYP51A1, MATCAP1, ARSJ, CTBP2, TMED4, CAST, NEDD4L, C12orf75, ETFB, THSD7A, NDN, NUP62CL, HOMER3, SLC35E2B, VSX2, RNF130, DTNA, PMEPA1, TXNDC11, ARL2BP, MACO1, ZNF706, OCIAD2, TPM2, SLC25A20, STMN1, TTC7B, PARP6, EPS8L2, NTN4, ELAVL4, FAM89A, FUT8, COL9A2, OPTN, DOCK3, SCCPDH, DOP1B, NR4A2, NOVA2, SCML1, SH3BGRL3, SRGAP3, HADH, CDH7, LGALS8, TCTN2, TMEM184B, USP3, USP33, PRDM2, GNG11, USP35, PTTG1, ZNF536, SIK1, IQSEC1, ARL5B, BICD2, EGFL8, E2F6, SHROOM2, RTL8B, SELENOK, PGM5, TMEM65, IGFBP7, TTYH3, TTC14, PROX1, SFXN3, NRBP2, CLEC16A, HSF2, PTPN5, PDCL, FAM107B, RB1, LZTS1, S1PR1, DSCAML1, CBFA2T2, TADA1, CRYZL1, ACTG1, FAM110B, FAHD1, RADX, COL9A1, MPRIP, GRID1, H2AC6, UAP1, LCOR, MAP4, VCAM1, ANAPC13, SLC4A7, ELMO1, BEX1, PINK1, ZNF250, TMX3, CDK19, IGSF11, CUBN, MIDEAS, CHST2, ARHGAP21, ARLN, CASP7, NT5C2, CCDC107, KIAA1191, CA3, SLC35F1, RBM4B, LOX, MMP24, JPH4, JPH3, TTC33, NRXN3, AKR1C1, MAP7D1, KCNH8, NR2E1, FBXL5, TGFB2, GLB1L2, SPICE1, VPS37B, AKT3, RNFT1, SLITRK2, FILIP1L, MAFB, ZC3H12B, SNX8, ZNF512, AMPH, CFAP36, APH1A, HOXB5, RPS6KL1, KHDRBS3, SYT6, EPS8, DGKA, TGFB3, CAPN10, PRIMPOL, PACS1, PPP4R3B, PPFIA3, VEZT, RCAN1, RGS11, CFAP20, CHIC2, ARFGAP2, VAT1, FXYD7, DPH3, RBBP9, STXBP1, PAX6, SHANK1, KCTD10, REEP3, PAK5, RFX3, EPB41L1, ZSCAN2, CTC1, ZNF709, NFYC, DIP2C, ABCC4, TMSB15A, PLPP5, FAM114A1, SPIRE2, LZTFL1, PHF21A, DENND3, TSHZ2, PIERCE1, TENM2, LOXL3, DR1, SMYD2, KHDRBS2, LAMP5, MELTF, RIN2, SIAH3, SLC25A4, MAST1, LRRN3, QPCT, PIGS, RAB31, CYFIP2, PTPRF, ELAVL3, TKTL1, FRMD3, CYTH3, STX2, OBSL1, LZTR1, AP3M1, SSX2IP, MST1, MTMR4, RASAL2, ING3, APPBP2, HNRNPLL, DNAAF9, PRXL2C, TSC2, BEX5, LRRC20, TBR1, EIF4G2, SLC25A25, CELSR3, IRF2, LOC728392, NMU, ASGR1, BICDL1, FDPS, INA, SERTAD4, CENPN, ZBED5, PLAUR, PJA1, PTPN9, ADGRG1, PTCH1, RFTN1, BSN, CYTH1, UCKL1, TSPOAP1, ATOSB, TMEM158, SCHIP1, SYNM, AK3, SNPH, FCHO1, SKAP2, PLGRKT, RBP1, CYB561D1, EFNA4, SRGAP1, DENND4A, CBX8, C22orf23, PWWP2A, S100A13, EPM2A, SPRYD7, B3GNT5, CCND2, TSHZ1, ESD, SCAMP5, CHMP4B, SPHK1, SOBP, H1-10, H4C15, CREB5, MTTP, NTRK3, RGS20, DDA1, MGAT3, SLFN11, COL8A1, IER5, PHF20L1, FRMD4A, DYNLT5, CACNA1B, SLC37A1, GRIPAP1, PRAG1, ACBD7, DCBLD2, NEURL1, ZSWIM5, ARPC5, FAXC, PEX19, SH3BP5, FNDC3A
